Paper: PMC10894237 (part 21 of 23)
Gene lists read by software from the paper's tables and supplementary files (Rummagene). Names were converted to human gene symbols, whatever the organism studied; row order is not kept.

Column: 41467_2024_45902_MOESM10_ESM.xlsx-Tab3_GSEA_GMT_Gene_Set-Unnamed_702
Genes (18): MARCHF1, NKX2-2, NUP153, TGFA, PLCB1, TFAM, MDN1, MYBL2, CLASP2, OXLD1, PARP9, MEIOC, TMEM177, RBMY1A1, TAS2R43, TLE1, BRD8, H2AC13

Column: 41467_2024_45902_MOESM10_ESM.xlsx-Tab3_GSEA_GMT_Gene_Set-Unnamed_703
Genes (17): MYO19, MED1, AP2S1, H2BC3, DGKI, SMG7, SLX4IP, SUPT4H1, TAS2R46, RBMY1B, C1S, SMAD7, TFRC, PSMB6, NOC3L, TMEM183A, TMC6

Column: 41467_2024_45902_MOESM10_ESM.xlsx-Tab3_GSEA_GMT_Gene_Set-Unnamed_704
Genes (17): ABTB2, MYOM2, THAP5, TICRR, SNORC, HOXB5, PTGDR, TASP1, SMC1A, SETX, TMEM184B, GRIK3, BRF2, MED10, TAS2R50, TMCC2, RBMY1D

Column: 41467_2024_45902_MOESM10_ESM.xlsx-Tab3_GSEA_GMT_Gene_Set-Unnamed_705
Genes (16): TMEM170B, H3C3, TAS2R60, N4BP2, DDX51, RBMY1E, PEDS1-UBE2V1, MED12, SNRPB2, THOP1, TRIM64B, THAP7, ZNF319, ALDH18A1, SLC38A2, KLF3

Column: 41467_2024_45902_MOESM10_ESM.xlsx-Tab3_GSEA_GMT_Gene_Set-Unnamed_706
Genes (17): ZNF302, ADAMTS8, MED13, IRX5, TIPE1, NADK, PCSK2, ASB13, ABHD14A, THUMPD2, TMEM190, RBMY1F, TOE1, BHLHE41, ACTR1A, TMEM229B, TAS2R7

Column: 41467_2024_45902_MOESM10_ESM.xlsx-Tab3_GSEA_GMT_Gene_Set-Unnamed_707
Genes (17): BFSP1, NPM2, H2BC11, TIMM10, TAS2R8, ZC3H15, MED13L, PTPMT1, CNTLN, ADRA1A, NANOS1, RBMY1J, LYSET, ENPP1, FFAR4, CMBL, IFIH1

Column: 41467_2024_45902_MOESM10_ESM.xlsx-Tab3_GSEA_GMT_Gene_Set-Unnamed_708
Genes (18): SNX5, UBAC2, RBP3, MED14, PRAC1, ZNF365, CEMIP2, PIK3CB, NANP, TMEM255A, UBR4, GIMAP5, GTF2A2, TAS2R9, PJA1, FUT1, H2BC13, TIMM17A

Column: 41467_2024_45902_MOESM10_ESM.xlsx-Tab3_GSEA_GMT_Gene_Set-Unnamed_709
Genes (18): COX4I1, STK25, NAP1L4, SYPL1, MAP6, MMP3, RBPJL, TMEM33, BID, PRDX3, TIMM50, TRIT1, TBC1D21, MED15, CBLN4, TMEM25, H2BC14, SLC24A3

Column: 41467_2024_45902_MOESM10_ESM.xlsx-Tab3_GSEA_GMT_Gene_Set-Unnamed_710
Genes (17): RAG1, NARS2, TMEM64, DSTYK, RD3, RALGAPA2, YDJC, H2AC16, H2BC15, TMEM40, OPA1, SLC40A1, PHTF1, TIPIN, MED17, CD2AP, MLNR

Column: 41467_2024_45902_MOESM10_ESM.xlsx-Tab3_GSEA_GMT_Gene_Set-Unnamed_711
Genes (18): ELFN2, H2AC18, TBPL2, TJP2, KCNMA1, HPRT1, GRIN2A, RDH8, NBN, NKX2-2, TBX5, CAPN10, TMEM50B, CKAP2L, FHIP1B, IFNB1, TMEM98, MED18

Column: 41467_2024_45902_MOESM10_ESM.xlsx-Tab3_GSEA_GMT_Gene_Set-Unnamed_712
Genes (18): LTBP2, APMAP, TMPRSS13, RTKN2, PIP4P2, TM2D2, AMOTL1, TRIR, NBPF3, ATF5, POLE, REG3A, TBR1, MED19, DROSHA, GATA4, ERICH5, H2AC20

Column: 41467_2024_45902_MOESM10_ESM.xlsx-Tab3_GSEA_GMT_Gene_Set-Unnamed_713
Genes (18): RESP18, DCSTAMP, TMEM60, AGBL3, ZGRF1, POLR2F, TBX10, TMPRSS5, CEP85L, IL17RA, CNOT3, MED20, H2BC21, BARHL2, TNKS2, KCNB1, ASXL1, NCAPD2

Column: 41467_2024_45902_MOESM10_ESM.xlsx-Tab3_GSEA_GMT_Gene_Set-Unnamed_714
Genes (18): TMED5, COX8A, SFPQ, TMEM64, H2BC18, RBM39, NCAPG, HES7, LHX4, GNA12, GNAS, RETNLB, TMTC2, NEXN, MED21, RAD18, ELOA2, TFRC

Column: 41467_2024_45902_MOESM10_ESM.xlsx-Tab3_GSEA_GMT_Gene_Set-Unnamed_715
Genes (17): MED22, KLF10, ITM2A, NCAPG2, TCHHL1, H3C15, STIL, TNFRSF14, ACTR5, NR6A1, ZIC4, GTF2E1, ST8SIA4, VSTM2L, TMEM126B, TMEM92, KCNQ1

Column: 41467_2024_45902_MOESM10_ESM.xlsx-Tab3_GSEA_GMT_Gene_Set-Unnamed_716
Genes (17): CDH11, RFPL3, PCMTD2, SEC61B, RBCK1, TRIM40, DHX35, HHEX, TNFRSF19, PTGES, OTX1, H3C13, MED23, TMPRSS5, TMEM138, MPG, NCAPH

Column: 41467_2024_45902_MOESM10_ESM.xlsx-Tab3_GSEA_GMT_Gene_Set-Unnamed_717
Genes (18): ZHX1, ABCD3, MAFB, TMEM167A, FAM76A, TMC6, PTPN18, HJURP, CITED1, PDE10A, USP22, MED26, RFPL4B, TEDDM1, TNFRSF21, NCBP1, EFNA1, MFGE8

Column: 41467_2024_45902_MOESM10_ESM.xlsx-Tab3_GSEA_GMT_Gene_Set-Unnamed_718
Genes (18): TOM1, ITGAM, RFX6, MED27, HLA-C, DNPEP, ALG13, TMEM177, TOX2, TEX101, NCKAP1L, RXRA, GFRA1, RCN2, ABHD17C, EPS8, TNFRSF8, HDAC1

Column: 41467_2024_45902_MOESM10_ESM.xlsx-Tab3_GSEA_GMT_Gene_Set-Unnamed_719
Genes (18): NDC80, MED28, ARFGEF2, SLC25A36, ELMOD1, GDAP1, TFAP2D, SOX7, TP53, TUBB4B, TNFSF13, FAABTP, HMGA1, RHO, LCORL, CAPZA1, SCD5, DHX58

Column: 41467_2024_45902_MOESM10_ESM.xlsx-Tab3_GSEA_GMT_Gene_Set-Unnamed_720
Genes (18): TNIP1, AQP5, TMEM35A, RHOXF2, RFC5, PTPN1, TPCN2, POLR3C, RAD54B, NDFIP2, HMGB1, ARHGAP21, LMX1A, SLC35G2, GATD1, NKX6-2, TGM6, MED29

Column: 41467_2024_45902_MOESM10_ESM.xlsx-Tab3_GSEA_GMT_Gene_Set-Unnamed_721
Genes (17): PRCP, PTPRT, CYP24A1, PARD6B, RNASE10, ADD3, TKTL2, NDUFAF4, MED31, HMGCR, DCST1, TMEM38B, CDK3, IL2RB, TNK2, TPD52, SMC3

Column: 41467_2024_45902_MOESM10_ESM.xlsx-Tab3_GSEA_GMT_Gene_Set-Unnamed_722
Genes (17): APBB1IP, TNNC1, TPPP, HMGCS1, TAF11, FLT3, BCAS4, PGLYRP4, MED4, PHF12, TLX1, ARHGEF10, RNASE11, HLA-C, NDC1, ROMO1, NEDD4

Column: 41467_2024_45902_MOESM10_ESM.xlsx-Tab3_GSEA_GMT_Gene_Set-Unnamed_723
Genes (16): ELAPOR1, RABGGTA, ZFP64, MED6, RNASE12, N4BP2L2, ZFTRAF1, OTX1, TMEM70, RAI2, FGFBP3, NEIL3, TMEM132D, TNNT1, HMGN2, CSE1L

Column: 41467_2024_45902_MOESM10_ESM.xlsx-Tab3_GSEA_GMT_Gene_Set-Unnamed_724
Genes (18): C17orf100, TMEM174, TNS4, B4GALT5, TRIAP1, BCCIP, NEK2, TRH, CMSS1, TSHZ2, KDM4B, RNASE13, TMEM97, HNRNPA0, LRPAP1, WDR20, MED7, TRAF4

Column: 41467_2024_45902_MOESM10_ESM.xlsx-Tab3_GSEA_GMT_Gene_Set-Unnamed_725
Genes (18): MIMS1, RNASE8, CMAS, NRP1, MED8, TRAK2, RPS7, WDR90, TNXB, TMX1, TMEM207, FNDC1, F11R, NEK4, ETV7, SPG7, HNRNPC, ZNF217

Column: 41467_2024_45902_MOESM10_ESM.xlsx-Tab3_GSEA_GMT_Gene_Set-Unnamed_726
Genes (18): TNPO3, SLC7A1, RNASE9, TMEM225, COBLL1, TOM1L2, PFDN4, HNRNPCL1, TRAPPC6A, MED9, WDR27, PMP22, RNF41, DIPK1B, KNL1, GATA6, DOCK4, NET1

Column: 41467_2024_45902_MOESM10_ESM.xlsx-Tab3_GSEA_GMT_Gene_Set-Unnamed_727
Genes (18): REV3L, RND2, TOMM34, TMIGD1, MFSD6, NETO2, TPD52, SOX3, TRIB1, FAAP100, DHH, FAM217B, METAP1, HNRNPH1, USP39, NSG1, TYMS, ANKRD17

Column: 41467_2024_45902_MOESM10_ESM.xlsx-Tab3_GSEA_GMT_Gene_Set-Unnamed_728
Genes (18): TMPRSS11A, RNF113B, TOMM5, NFATC3, SLCO4A1, TRIB2, BEX3, NEURL3, METAP2, TPK1, NOLC1, PLPPR1, ACTR8, HNRNPK, HHAT, TBC1D31, GJA1, ST8SIA1

Column: 41467_2024_45902_MOESM10_ESM.xlsx-Tab3_GSEA_GMT_Gene_Set-Unnamed_729
Genes (18): KCTD3, RBM11, TOP1, POLR2G, RNF17, HNRNPL, NFE2L2, BACH1, ZNF468, TMPRSS11B, DNAJC2, CBLL2, TRAF1, APBB3, TRIM2, C11orf87, MYO9B, METTL1

Column: 41467_2024_45902_MOESM10_ESM.xlsx-Tab3_GSEA_GMT_Gene_Set-Unnamed_730
Genes (17): TUBB2A, TMEM45A, HNRNPM, HSPA13, TRIM51, RAC1, TRAM2, RP1, TMPRSS11F, COPS3, TOR3A, POLE, NFYA, SDC2, TMEM243, METTL14, YRDC

Column: 41467_2024_45902_MOESM10_ESM.xlsx-Tab3_GSEA_GMT_Gene_Set-Unnamed_731
Genes (17): PSMA5, RBM20, DALRD3, MMS22L, HNRNPR, TRIM29, NFYB, GALNT18, NRIP1, TOX4, PPARD, ZDHHC3, METTL16, TMPRSS12, TRIM63, RP1L1, WNT11

Column: 41467_2024_45902_MOESM10_ESM.xlsx-Tab3_GSEA_GMT_Gene_Set-Unnamed_732
Genes (18): ZCCHC7, DOCK9, RPE65, DYNLT1, TPM3, NASP, CLSTN2, HNRNPU, METTL3, USH1G, SSR4, TRIM4, GRN, NFYC, CXADR, TMPRSS15, TRPM1, TYMS

Column: 41467_2024_45902_MOESM10_ESM.xlsx-Tab3_GSEA_GMT_Gene_Set-Unnamed_733
Genes (18): TNR, FRMPD1, DAZAP2, ATAD3B, TRPM8, MFAP1, SLC66A3, PFDN5, MT1E, ABR, RGS10, NCAM2, TRIM63, TPRKB, NGFR, RPTN, HOXC10, TRIM25

Column: 41467_2024_45902_MOESM10_ESM.xlsx-Tab3_GSEA_GMT_Gene_Set-Unnamed_734
Genes (18): TRIM8, TRAFD1, TPD52L3, TUBA4A, RS1, PHF3, PPM1B, KPNB1, NIP7, LDHB, PUF60, CYYR1, HS6ST1, TRUB1, MFN2, VDR, TSLP, SRD5A1

Column: 41467_2024_45902_MOESM10_ESM.xlsx-Tab3_GSEA_GMT_Gene_Set-Unnamed_735
Genes (17): OLIG3, NIPA1, TSPAN10, TPH2, MTIF3, IL6ST, RTP1, VAT1, OGA, HSCB, PSMC2, TRIM3, OAZ1, TRIAP1, MARCHF4, ISL1, TRMT5

Column: 41467_2024_45902_MOESM10_ESM.xlsx-Tab3_GSEA_GMT_Gene_Set-Unnamed_736
Genes (18): GRK2, RTP2, HMGCS1, BAIAP2, NLGN4X, CSRP2, TPRX1, CHAF1B, TRNP1, HSPA1A, TSPAN3, RRS1, F2R, PODNL1, TRIB1, HSD11B1L, CSTF3, MICOS10

Column: 41467_2024_45902_MOESM10_ESM.xlsx-Tab3_GSEA_GMT_Gene_Set-Unnamed_737
Genes (16): TSPAN33, TPTE, RAB13, NMB, TSPAN14, WDR26, TRIP13, RXFP2, WDR83OS, HSD17B12, DARS2, MIPEP, PNO1, L3MBTL2, EXOSC7, HLCS

Column: 41467_2024_45902_MOESM10_ESM.xlsx-Tab3_GSEA_GMT_Gene_Set-Unnamed_738
Genes (18): TSPAN7, TRA2B, TRMT1, TREML4, HSF1, UBA52, NEIL3, DIDO1, TSPAN6, PVALB, PCDH18, BRWD1, NMI, NEFL, FMN2, MIS12, ACADL, RXFP3

Column: 41467_2024_45902_MOESM10_ESM.xlsx-Tab3_GSEA_GMT_Gene_Set-Unnamed_739
Genes (17): MICAL2, PSMD3, TSPYL1, SORCS3, TTC39A, BACE2, S100A7A, HSP90B1, TRMT6, TRHR, MIS18A, BCL2, BAG2, ZDHHC22, NMT1, LBX1, COMMD10

Column: 41467_2024_45902_MOESM10_ESM.xlsx-Tab3_GSEA_GMT_Gene_Set-Unnamed_740
Genes (18): TTL, PITX1, HES2, NOC3L, TST, HSPA14, HP1BP3, RIPK4, TRIM40, TSN, MIS18BP1, S100G, LMO3, H2BC21, KBTBD7, ARHGAP11A, POFUT2, SGPP1

Column: 41467_2024_45902_MOESM10_ESM.xlsx-Tab3_GSEA_GMT_Gene_Set-Unnamed_741
Genes (17): TTLL1, SAGE1, SLC37A1, SPSB3, NIFK, PSMC6, ZNF488, CRABP1, CREBBP, TMED10, TTC27, TTYH3, ENTPD2, POC1A, TRIM42, HSPA5, RGS20

Column: 41467_2024_45902_MOESM10_ESM.xlsx-Tab3_GSEA_GMT_Gene_Set-Unnamed_742
Genes (17): TTL, TRIM43, EN1, HSF2BP, ZRANB3, TOMM40, SCAMP4, MMS19, TTC12, NOL7, HSPA9, TUBB, PTHLH, TTYH2, KIF14, TMEM140, SAMD7

Column: 41467_2024_45902_MOESM10_ESM.xlsx-Tab3_GSEA_GMT_Gene_Set-Unnamed_743
Genes (18): TUBB4A, ITGB2, MMS22L, NOP10, SRSF8, XIAP, TUFT1, DEAF1, NOM1, TRIM48, GABARAP, TUBB, SCGB1D1, IGFBP3, ZNF250, HSPD1, IL20, TUBA4B

Column: 41467_2024_45902_MOESM10_ESM.xlsx-Tab3_GSEA_GMT_Gene_Set-Unnamed_744
Genes (16): HSPE1, NOC3L, RECQL4, TUBB6, SCN10A, PTMS, GABRB2, TRIM60, MNAT1, MID2, ZFYVE1, NHS, UBE2D1, NONO, ORMDL2, MT1X

Column: 41467_2024_45902_MOESM10_ESM.xlsx-Tab3_GSEA_GMT_Gene_Set-Unnamed_745
Genes (18): CSE1L, HUS1, FUT1, PLOD2, ARHGEF25, TULP4, BARHL1, TXNDC9, UBL3, MEGF10, TRIM67, ADAMTS20, PLCB1, NOP56, SNRPD3, SCRT2, UQCC2, ADARB1

Column: 41467_2024_45902_MOESM10_ESM.xlsx-Tab3_GSEA_GMT_Gene_Set-Unnamed_746
Genes (17): AP2B1, COL6A1, UBR1, GSDME, TRIM44, HYOU1, PLAGL2, USP18, NPM1, PLXNA2, TMEM208, MOB4, TRIML1, TYRP1, TXN2, SDR9C7, NR2F2

Column: 41467_2024_45902_MOESM10_ESM.xlsx-Tab3_GSEA_GMT_Gene_Set-Unnamed_747
Genes (18): LTBR, NPY1R, UBTD1, LAMP5, PLEKHA4, SEC14L3, MPDU1, NAT10, HYPK, TRPC7, ADA2, PITPNC1, MCM6, DHRS3, EN1, RABGGTB, UAP1, TYR

Column: 41467_2024_45902_MOESM10_ESM.xlsx-Tab3_GSEA_GMT_Gene_Set-Unnamed_748
Genes (17): STK39, NME4, PABIR2, PCGF6, UBAP2L, FCHO1, MPHOSPH10, SEMG2, XPNPEP1, TRPM1, NR0B1, MAPK1, IARS1, ABHD6, TYRO3, LGALS9, NKAIN2

Column: 41467_2024_45902_MOESM10_ESM.xlsx-Tab3_GSEA_GMT_Gene_Set-Unnamed_749
Genes (18): PEG10, CAMK2G, UQCC4, PPM1F, SEPTIN14, AIMP1, UHMK1, MPHOSPH6, RIPOR1, IARS2, CRHBP, NR1H3, UBE2N, CCT4, TRPV5, CREB5, TYRP1, MRFAP1

Column: 41467_2024_45902_MOESM10_ESM.xlsx-Tab3_GSEA_GMT_Gene_Set-Unnamed_750
Genes (17): MRPL10, ECT2, BCR, ESX1, RELN, ESRRG, TSGA13, IRF6, NR2F2, YIPF4, NAT9, SERPINA12, TYSND1, UBE3B, KPNA2, ICE1, ULK2

Column: 41467_2024_45902_MOESM10_ESM.xlsx-Tab3_GSEA_GMT_Gene_Set-Unnamed_751
Genes (18): APBB1IP, GRK3, PSMD8, CPXM2, MRPL11, UBQLN1, TCERG1, UNC13D, UBL3, STK17A, BBC3, NRAS, TSHB, ICE2, CNKSR1, SERPINA7, COX18, MAL

Column: 41467_2024_45902_MOESM10_ESM.xlsx-Tab3_GSEA_GMT_Gene_Set-Unnamed_752
Genes (17): TSPAN16, ANXA5, CA2, USP54, UQCC1, OTOP3, NRN1, UBR7, SERPINA9, UCHL3, METRNL, KLHL6, UBL4A, IFITM2, MRPL12, SH2B1, B4GALNT3

Column: 41467_2024_45902_MOESM10_ESM.xlsx-Tab3_GSEA_GMT_Gene_Set-Unnamed_753
Genes (18): DCLK1, UCHL5, MN1, EDF1, MRPL16, DLG5, TSPO2, NEXMIF, SPOCD1, HMGN5, SERPINB12, SACS, UROD, USP6NL, SOAT1, TACC3, IFITM3, SPAG5

Column: 41467_2024_45902_MOESM10_ESM.xlsx-Tab3_GSEA_GMT_Gene_Set-Unnamed_754
Genes (18): NSFL1C, RP2, MN1, VAT1, USP14, TBCB, SHCBP1L, UCK2, DLL4, DTYMK, CDK2AP2, TSKU, MRPL17, IGSF3, TSPYL6, RNF111, MTFP1, CDK2AP1

Column: 41467_2024_45902_MOESM10_ESM.xlsx-Tab3_GSEA_GMT_Gene_Set-Unnamed_755
Genes (18): FAU, MRPL18, ISG20L2, CLIC5, EIF4E3, NSUN4, CLEC14A, ING5, SHOX, SLC39A3, MCM5, VGF, IK, PODXL, SERTAD2, UHRF1, USP22, TSSK1B

Column: 41467_2024_45902_MOESM10_ESM.xlsx-Tab3_GSEA_GMT_Gene_Set-Unnamed_756
Genes (18): CEL, DDIAS, XPO7, RGS16, WDFY1, MRPL19, UTP3, SI, NTNG2, APOL6, BMP8A, UMPS, NTN4, PHF19, TSSK2, ELP1, CDT1, BRI3

Column: 41467_2024_45902_MOESM10_ESM.xlsx-Tab3_GSEA_GMT_Gene_Set-Unnamed_757
Genes (18): RBFOX2, TXNDC8, NUCKS1, HOXB6, NGB, NDUFS4, VAMP8, BLM, MRPL2, SPPL2B, ZNF22, UNKL, MEP1A, SIGLECL1, STK40, WDR11, ZNF398, ILF2

Column: 41467_2024_45902_MOESM10_ESM.xlsx-Tab3_GSEA_GMT_Gene_Set-Unnamed_758
Genes (18): SIX6, ADAMTS5, TRIM73, VAPA, ILF3, NUDCD1, CTPS1, TYR, MRPL55, RNF149, WDR91, TNRC6C, ATF4, UPF2, MRPL20, HLA-E, KCNC4, SLC13A5

Column: 41467_2024_45902_MOESM10_ESM.xlsx-Tab3_GSEA_GMT_Gene_Set-Unnamed_759
Genes (18): LSM5, SH3TC1, DNER, GPKOW, URB2, WIPF3, IMP3, RAB8B, SLC7A1, SLC10A2, MRPL21, RNF138, UBQLN3, NUDCD2, A4GALT, MED25, VASH1, INSM2

Column: 41467_2024_45902_MOESM10_ESM.xlsx-Tab3_GSEA_GMT_Gene_Set-Unnamed_760
Genes (18): SLC13A1, MRPL22, KLF14, MAP3K3, HPGD, IMP4, ACAD8, SCUBE1, CTDSP1, WIPI1, UMOD, NUDT12, ATP6V1A, TDG, RBM10, USP14, VDR, BRD8

Column: 41467_2024_45902_MOESM10_ESM.xlsx-Tab3_GSEA_GMT_Gene_Set-Unnamed_761
Genes (17): CYP1B1, RNF144B, UROC1, PRPF4, IMPDH2, MT1G, GATA3, TRAF4, VPS13A, SMS, NUDT21, SHISAL1, USP5, WNK2, SLC17A2, CATSPER1, MRPL23

Column: 41467_2024_45902_MOESM10_ESM.xlsx-Tab3_GSEA_GMT_Gene_Set-Unnamed_762
Genes (16): INCENP, NUDT4, ADAM23, DHRS7B, ST8SIA2, MRPL24, PGR, VPS35, CIRBP, DNTTIP2, CHEK1, RIBC2, USP17L2, SLC17A6, PUDP, UTP18

Column: 41467_2024_45902_MOESM10_ESM.xlsx-Tab3_GSEA_GMT_Gene_Set-Unnamed_763
Genes (15): LASP1, SLC18A3, CELSR1, SLC25A11, TBCA, DPH5, NKX2-1, ING3, MRPL27, SOCS5, USP29, ADA, UXS1, VPS37A, DOCK8

Column: 41467_2024_45902_MOESM10_ESM.xlsx-Tab3_GSEA_GMT_Gene_Set-Unnamed_764
Genes (15): MRS2, MYNN, SLC22A12, TAFA5, ARHGAP19, NUF2, NRG2, ARL5B, MGLL, MRPL3, VSIG10, UTS2R, INO80, VCAN, ZBTB10

Column: 41467_2024_45902_MOESM10_ESM.xlsx-Tab3_GSEA_GMT_Gene_Set-Unnamed_765
Genes (17): MRPL32, ZDHHC11B, DSN1, VCP, INO80B, DERL3, MYO9A, VAX1, SP140, SLC22A13, ZCCHC12, NUFIP1, RNF169, PRPSAP2, CNTN4, VWF, ADAMTS7

Column: 41467_2024_45902_MOESM10_ESM.xlsx-Tab3_GSEA_GMT_Gene_Set-Unnamed_766
Genes (18): ZFYVE16, INTS1, WDR54, PDZRN4, VDR, KCNA3, GALNT1, NPTX2, ZNF324, SLC22A24, CRBN, TACR3, RIMBP3B, TOR1AIP2, VN1R2, MRPL33, NUP153, BEST4

Column: 41467_2024_45902_MOESM10_ESM.xlsx-Tab3_GSEA_GMT_Gene_Set-Unnamed_767
Genes (18): ZFYVE27, RAD18, VMA21, KDM5C, VN1R4, NRL, INTS10, COPA, MRPL34, SLC16A7, SLC22A25, NUP155, KCNV1, HOXC8, ATP6AP1, SMN1, CFAP251, LDLRAD4

Column: 41467_2024_45902_MOESM10_ESM.xlsx-Tab3_GSEA_GMT_Gene_Set-Unnamed_768
Genes (18): SLC22A6, ZCWPW2, SYT12, VRK1, WIPI1, CEMIP, TMEM164, MRPL35, PMPCA, VPREB1, COASY, RSL1D1, NUP160, INTS2, ZNF138, TDRD7, POP5, TAMM41

Column: 41467_2024_45902_MOESM10_ESM.xlsx-Tab3_GSEA_GMT_Gene_Set-Unnamed_769
Genes (18): SLC29A1, XPC, WNT6, CA12, INTS3, SLC22A8, ASCL1, CBR1, ZNF536, ZSWIM3, WDR1, OLIG2, VRTN, NUP205, BEAN1, PIAS2, CDIN1, MRPL37

Column: 41467_2024_45902_MOESM10_ESM.xlsx-Tab3_GSEA_GMT_Gene_Set-Unnamed_770
Genes (18): VSX2, MRPL38, EIF4EBP2, KCNH1, ZNF704, WTAP, CYFIP2, SLC22A9, ZCCHC2, SHH, CDK5R2, NUP35, POLA1, DDB1, WDR12, INTS4, RBMS3, WDR18

Column: 41467_2024_45902_MOESM10_ESM.xlsx-Tab3_GSEA_GMT_Gene_Set-Unnamed_771
Genes (18): ABCB7, SLC25A2, BRD1, ZNF706, XPA, MRPL39, SNX19, INTS5, TPPP3, TGFBR2, WFDC10A, WDR4, LSM7, EGR1, CDC42SE1, NUP50, LSM4, C1orf122

Column: 41467_2024_45902_MOESM10_ESM.xlsx-Tab3_GSEA_GMT_Gene_Set-Unnamed_772
Genes (18): NUP62, WFDC11, C5orf22, SLC25A31, XPR1, MED22, WDR43, PDCD6IP, PTGR3, MRPL4, HAUS5, ZNF74, INTS6, ZNF282, LCT, NPPC, SAMHD1, RBP7

Column: 41467_2024_45902_MOESM10_ESM.xlsx-Tab3_GSEA_GMT_Gene_Set-Unnamed_773
Genes (17): NUP85, WFDC9, WDR75, SLC2A2, YIF1B, TCEANC2, FYB2, H4C12, MRPL40, FOXD2, CD1E, PYGO1, WSB2, MXD3, TSPAN3, TRAK1, INTS7

Column: 41467_2024_45902_MOESM10_ESM.xlsx-Tab3_GSEA_GMT_Gene_Set-Unnamed_774
Genes (17): MYADM, NUP88, NR2F6, TCF19, CCK, WDR77, YOD1, PITX2, MRPL42, MYT1, GALR2, TRIM32, ILK, INTS8, TIMM17A, SLC2A7, XKR7

Column: 41467_2024_45902_MOESM10_ESM.xlsx-Tab3_GSEA_GMT_Gene_Set-Unnamed_775
Genes (17): SCTR, SLC32A1, CNTN2, SIGMAR1, YRDC, RND3, MRPL44, TBC1D1, TBX3, IFT25, RNF31, ZDHHC3, ZG16, NUP58, WNT2B, INTS9, IRF5

Column: 41467_2024_45902_MOESM10_ESM.xlsx-Tab3_GSEA_GMT_Gene_Set-Unnamed_776
Genes (17): MRPL45, ZBED5, SMARCC1, TRIM67, XIAP, ZIM3, IRX3, NUSAP1, ZCCHC4, LSM1, IPO11, TINAGL1, CPQ, SLC34A1, SLX4IP, SSB, CTPS2

Column: 41467_2024_45902_MOESM10_ESM.xlsx-Tab3_GSEA_GMT_Gene_Set-Unnamed_777
Genes (17): ZBTB4, XPO6, NXT2, SLC26A4, LAP3, QRICH1, DGKG, ZNF648, SLC36A3, LIMK1, PARP2, IPO13, MRPL47, CCDC14, HDHD5, EMX2, IDH3B

Column: 41467_2024_45902_MOESM10_ESM.xlsx-Tab3_GSEA_GMT_Gene_Set-Unnamed_778
Genes (16): CCDC66, OGFRL1, NBPF3, MAT2A, IPO7, PCGF3, XRCC4, PFDN4, MRPL48, MRPL53, CRIP2, SLC39A12, SQSTM1, ZBTB47, ESCO2, ZNF679

Column: 41467_2024_45902_MOESM10_ESM.xlsx-Tab3_GSEA_GMT_Gene_Set-Unnamed_779
Genes (17): UBL5, ZNF804B, OIP5, EFNA1, SNRPC, POM121, PIR, MRPL49, HEG1, BAZ1B, ZC3HAV1, IPO9, RNF25, SLC6A18, ATP23, IL17RD, CORO1C

Column: 41467_2024_45902_MOESM10_ESM.xlsx-Tab3_GSEA_GMT_Gene_Set-Unnamed_780
Genes (16): ISCA2, ZC3H12C, OMA1, PODXL2, ZC3HAV1L, ATXN7L3, YARS2, SLC6A5, ZNRF4, ABHD6, RAB11FIP4, CBLN1, FAM43A, MSX1, MRPL50, EIF3M

Column: 41467_2024_45902_MOESM10_ESM.xlsx-Tab3_GSEA_GMT_Gene_Set-Unnamed_781
Genes (17): ISCU, SNRPC, SLC6A7, NAAA, GPHRB, CPA4, FN3KRP, RSPO3, SLC32A1, MRPL51, THOC7, MAP3K13, YDJC, ORC1, NFU1, ZHX3, ZP2

Column: 41467_2024_45902_MOESM10_ESM.xlsx-Tab3_GSEA_GMT_Gene_Set-Unnamed_782
Genes (16): ZIC1, SLC7A13, APRT, ACYP2, YWHAH, ZMIZ2, ORC2, TM2D3, MAGI1, ISG20L2, SEC24C, TBC1D1, MRPL52, KCNJ12, ZP4, SIX6

Column: 41467_2024_45902_MOESM10_ESM.xlsx-Tab3_GSEA_GMT_Gene_Set-Unnamed_783
Genes (16): COX5A, MRPL54, SLCO1B1, EFNA4, DMRT1, ORC5, PAIP2B, ISY1, SV2B, BCKDK, RAB42, ZNF253, LRIG1, ZBTB2, ZSWIM2, ZMYND11

Column: 41467_2024_45902_MOESM10_ESM.xlsx-Tab3_GSEA_GMT_Gene_Set-Unnamed_784
Genes (15): SLCO6A1, CYTH1, GABRA2, FOXP1, ESRRB, BRINP2, MRPL9, ACBD6, ZNF318, CIAO2B, FOXF1, ZBTB38, ORC6, JAZF1, RRM2

Column: 41467_2024_45902_MOESM10_ESM.xlsx-Tab3_GSEA_GMT_Gene_Set-Unnamed_785
Genes (15): NEURL1B, MOB2, MRPS10, SHQ1, IMMT, ALYREF, RTP4, ZC3H13, SLITRK1, ORMDL1, CYB561, NTRK3, ZNF655, JMJD6, ROBO3

Column: 41467_2024_45902_MOESM10_ESM.xlsx-Tab3_GSEA_GMT_Gene_Set-Unnamed_786
Genes (15): MRPS12, ROBO2, SOHLH1, RFTN1, FAM50A, ZNHIT3, PUS7, CHN2, LRIG1, ZAR1, OSBPL3, ZC3H18, DUSP22, KANSL1, CA7

Column: 41467_2024_45902_MOESM10_ESM.xlsx-Tab3_GSEA_GMT_Gene_Set-Unnamed_787
Genes (14): NR1D1, DNPH1, MRPS14, NSD1, ZFP41, KANSL2, CAV2, ROBO1, PAX6, SOX1, FLVCR1, OTUD6B, MRS2, STRADA

Column: 41467_2024_45902_MOESM10_ESM.xlsx-Tab3_GSEA_GMT_Gene_Set-Unnamed_788
Genes (14): DLC1, ROBO3, CHMP2B, FBXL19, MRPS15, OTX2, NDUFA2, KANSL3, FA2H, SOX14, TICAM1, ZHX2, CDC42, POLR2D

Column: 41467_2024_45902_MOESM10_ESM.xlsx-Tab3_GSEA_GMT_Gene_Set-Unnamed_789
Genes (13): ADRM1, GCM2, FAM171B, C3orf38, ARHGAP39, KARS1, FBXL20, ZNF84, ZMPSTE24, MRPS16, SP8, GDI2, BHMT

Column: 41467_2024_45902_MOESM10_ESM.xlsx-Tab3_GSEA_GMT_Gene_Set-Unnamed_790
Genes (14): UBXN1, SPACA1, DCAF5, ZMYND19, TFDP1, KAT5, EPHA3, MRPS17, OXCT1, CSF2, MMP7, SLC22A23, CYP1B1, RBM24

Column: 41467_2024_45902_MOESM10_ESM.xlsx-Tab3_GSEA_GMT_Gene_Set-Unnamed_791
Genes (13): INSM2, ADAMTS10, NSUN3, FZD6, KAT8, TMEM106B, ST8SIA1, CRACDL, SPACA5, PA2G4, MRPS18A, ZNF100, TTK

Column: 41467_2024_45902_MOESM10_ESM.xlsx-Tab3_GSEA_GMT_Gene_Set-Unnamed_792
Genes (14): KATNB1, HES7, HMGCR, CD320, MRPS18B, CLEC7A, KIF26A, FDX2, ZNF267, DCBLD2, ZNF205, SPACA7, PACRGL, IRX5

Column: 41467_2024_45902_MOESM10_ESM.xlsx-Tab3_GSEA_GMT_Gene_Set-Unnamed_793
Genes (14): FBN2, AMPD2, DUSP19, TNPO1, PAICS, SPATA16, DDHD2, MRPS18C, KRR1, NOAZFP, ADAM19, TMEM45A, KCMF1, EYA2

Column: 41467_2024_45902_MOESM10_ESM.xlsx-Tab3_GSEA_GMT_Gene_Set-Unnamed_794
Genes (13): KCNA10, EIF4EBP2, MRPS23, DAZAP2, HHAT, SPATA21, PAK2, CNNM1, PLXNA3, POMP, ADGRG7, TRIM9, ZNF468

Column: 41467_2024_45902_MOESM10_ESM.xlsx-Tab3_GSEA_GMT_Gene_Set-Unnamed_795
Genes (13): CYP26B1, KDM2A, ARFGEF2, RNF38, TPP2, EXOSC3, ZNF511, PAQR3, SPEM1, MNX1, ABI3BP, TPM1, MRPS24

Column: 41467_2024_45902_MOESM10_ESM.xlsx-Tab3_GSEA_GMT_Gene_Set-Unnamed_796
Genes (13): KDM8, PEBP1, TMEM14C, POLRMT, DEPDC1, DIPK2A, NFKBIZ, MRPS25, PAQR4, NPAS1, KLHL35, ZNF593, ZSWIM8

Column: 41467_2024_45902_MOESM10_ESM.xlsx-Tab3_GSEA_GMT_Gene_Set-Unnamed_797
Genes (14): RNF166, PRORP, NEDD9, CCNB2, MSRA, SPINK14, PAQR5, DHH, ZNF639, TSC1, SV2B, CBLB, NTHL1, MRPS27

Column: 41467_2024_45902_MOESM10_ESM.xlsx-Tab3_GSEA_GMT_Gene_Set-Unnamed_798
Genes (13): SHANK3, KIAA1143, GH2, H4C16, RNF181, MRPS30, USP6, SPO11, ZNF680, KLHDC3, PARD6B, DUOXA2, DHPS

Column: 41467_2024_45902_MOESM10_ESM.xlsx-Tab3_GSEA_GMT_Gene_Set-Unnamed_799
Genes (14): ANXA1, FARSB, SLC75A1, DZIP3, SHROOM1, PARP1, MRPS31, ZWILCH, SASS6, ZYG11B, VIRMA, SPPL2C, NIBAN1, NR1H4

Column: 41467_2024_45902_MOESM10_ESM.xlsx-Tab3_GSEA_GMT_Gene_Set-Unnamed_800
Genes (13): RRM2B, KIF11, GRM8, ACR, GALNT18, MSC, SPRR4, PARP11, MRPS33, MUS81, EFEMP1, NECTIN3, ADGRG6

Column: 41467_2024_45902_MOESM10_ESM.xlsx-Tab3_GSEA_GMT_Gene_Set-Unnamed_801
Genes (12): SSTR4, PASK, POLR3GL, BDNF, MRPS35, C2orf69, KIF14, PHLDB2, GDF7, LAGE3, H3C4, DOCK8

Column: 41467_2024_45902_MOESM10_ESM.xlsx-Tab3_GSEA_GMT_Gene_Set-Unnamed_802
Genes (13): KIF18A, CD8A, PATL1, ATP6V1A, SSX3, MAP2K7, KGD4, CCNK, NDRG1, CDC42, PTAFR, PLXNA1, ADAM21

Column: 41467_2024_45902_MOESM10_ESM.xlsx-Tab3_GSEA_GMT_Gene_Set-Unnamed_803
Genes (13): KMT5C, SECTM1, DZIP3, VPS4B, QTRT2, KIF18B, MRPS5, MTSS1, PAWR, SNX21, SSX5, IRF4, CNOT1

Column: 41467_2024_45902_MOESM10_ESM.xlsx-Tab3_GSEA_GMT_Gene_Set-Unnamed_804
Genes (13): TRPA1, KIF20A, RABEPK, SLC35F3, PHF7, SSX7, NDUFS3, SDR39U1, MESP1, LSAMP, MRPS6, CXXC5, PAX6

Column: 41467_2024_45902_MOESM10_ESM.xlsx-Tab3_GSEA_GMT_Gene_Set-Unnamed_805
Genes (12): CD81, TBL1X, GSK3B, GAD1, FZD1, RAB31, WBP1L, MRPS7, PAX7, KIF23, SPRY4, ZNF385D

Column: 41467_2024_45902_MOESM10_ESM.xlsx-Tab3_GSEA_GMT_Gene_Set-Unnamed_806
Genes (12): TRIM49B, TMEM117, PDIA5, CGNL1, MRPS9, HOXD4, IQGAP3, NINL, PBRM1, LSR, MON2, KIF2C

Column: 41467_2024_45902_MOESM10_ESM.xlsx-Tab3_GSEA_GMT_Gene_Set-Unnamed_807
Genes (13): KIN, FBXO44, POGZ, ESR1, PCBP1, SPEF2, TCEAL8, MPZL1, HACD2, MRTO4, POU4F3, COQ8A, STATH

Column: 41467_2024_45902_MOESM10_ESM.xlsx-Tab3_GSEA_GMT_Gene_Set-Unnamed_808
Genes (13): PCGF5, SULT6B1, WDR43, KALRN, MSL1, COA3, NR0B1, PTER, B2M, KLC2, BCL2L10, XK, NECTIN4

Column: 41467_2024_45902_MOESM10_ESM.xlsx-Tab3_GSEA_GMT_Gene_Set-Unnamed_809
Genes (13): KLF7, NCLN, SPSB4, MSL2, SUN5, NOCT, BRI3BP, SLC41A3, PCK2, OXCT2, ARHGAP44, ZCCHC17, PRELID1

Column: 41467_2024_45902_MOESM10_ESM.xlsx-Tab3_GSEA_GMT_Gene_Set-Unnamed_810
Genes (13): PCNA, FGF7, DEPDC1B, ZFPM2, RNASEH2C, GATM, SETBP1, KLHL11, KLF15, TBXT, MTERF4, DUOX1, TBL1X

Column: 41467_2024_45902_MOESM10_ESM.xlsx-Tab3_GSEA_GMT_Gene_Set-Unnamed_811
Genes (13): TAAR1, MAN2C1, ZIC4, RPN1, KPNA6, PCDH8, IMP3, AP1AR, FAM167A, ATP5MJ, PDS5A, GRK6, MTG1

Column: 41467_2024_45902_MOESM10_ESM.xlsx-Tab3_GSEA_GMT_Gene_Set-Unnamed_812
Genes (13): POU3F4, DHX9, MAGEF1, PANX1, CA3, CAST, RAB43, RNF39, MTHFD1, PDS5B, C2orf15, TAAR2, KPNB1

Column: 41467_2024_45902_MOESM10_ESM.xlsx-Tab3_GSEA_GMT_Gene_Set-Unnamed_813
Genes (12): PECR, ACVR1C, KRI1, CA9, RMI1, FASTKD2, UNC119, MTOR, TAAR5, ISY1-RAB43, UNC5C, NSD2

Column: 41467_2024_45902_MOESM10_ESM.xlsx-Tab3_GSEA_GMT_Gene_Set-Unnamed_814
Genes (13): NUP37, CTNND2, MTPAP, FBXL14, HS6ST1, PER2, TAAR6, TMEM38B, CHMP1A, NEK11, KRR1, ZFP36L1, NUBP2

Column: 41467_2024_45902_MOESM10_ESM.xlsx-Tab3_GSEA_GMT_Gene_Set-Unnamed_815
Genes (13): PFKP, KRT10, SOCS1, NUP153, PARD6B, MVD, TRAIP, MRPL3, SLCO4A1, SCD5, CHST1, MRPS18C, TAAR8

Column: 41467_2024_45902_MOESM10_ESM.xlsx-Tab3_GSEA_GMT_Gene_Set-Unnamed_816
Genes (12): CCND1, SAC3D1, CGRRF1, KRT17, TAAR9, ABCC6, EIF3B, MYBBP1A, CPNE4, NTN4, LMBR1L, PGD

Column: 41467_2024_45902_MOESM10_ESM.xlsx-Tab3_GSEA_GMT_Gene_Set-Unnamed_817
Genes (12): COL4A6, MYBL2, MIGA2, TRIM21, IGF2BP2, ZNF217, TYMP, AMOTL2, TAS1R2, FAM89A, KRT8, PGK1

Column: 41467_2024_45902_MOESM10_ESM.xlsx-Tab3_GSEA_GMT_Gene_Set-Unnamed_818
Genes (13): RBMS1, NKX6-1, PGLYRP2, ZNF506, MECP2, SUMO3, DBR1, KRTAP4-2, MZT1, SEC24B, EDN3, TAS2R1, KIF9

Column: 41467_2024_45902_MOESM10_ESM.xlsx-Tab3_GSEA_GMT_Gene_Set-Unnamed_819
Genes (13): TAS2R13, ADRA2A, FIBP, PGRMC1, MSX2, IL4I1, HEMK2, KRTAP4-7, CCNA1, COPB2, UBR2, TOPBP1, SRSF10

Column: 41467_2024_45902_MOESM10_ESM.xlsx-Tab3_GSEA_GMT_Gene_Set-Unnamed_820
Genes (13): ITGA4, SHISA2, MAFB, SHISA5, ZFAND6, RBP1, KRTAP5-7, ULBP2, JADE1, TRPC1, TUBB2A, TAS2R16, NAA10

Column: 41467_2024_45902_MOESM10_ESM.xlsx-Tab3_GSEA_GMT_Gene_Set-Unnamed_821
Genes (12): NMNAT3, GREB1L, MTA3, TAS2R39, ARL2BP, PHF20L1, KRTAP5-9, NAA15, UQCR10, HLA-DMB, LEMD3, DLL3

Column: 41467_2024_45902_MOESM10_ESM.xlsx-Tab3_GSEA_GMT_Gene_Set-Unnamed_822
Genes (13): TBKBP1, KTI12, TAS2R40, NAA20, PRDM14, PHF5A, GNL3L, PLSCR1, BANK1, PIMREG, TRIM49D2, OTOP1, GDE1

Column: 41467_2024_45902_MOESM10_ESM.xlsx-Tab3_GSEA_GMT_Gene_Set-Unnamed_823
Genes (12): PHLPP2, TSC22D2, LYPD1, DRC12, KCNJ2, CRIP2, NAA25, CLCN5, ID2, KXD1, GPX1, TAS2R41

Column: 41467_2024_45902_MOESM10_ESM.xlsx-Tab3_GSEA_GMT_Gene_Set-Unnamed_824
Genes (13): NAA30, PRKRIP1, GNPAT, TAS2R42, KDM2B, SIAH2, HTR1A, CABYR, PI15, PSMB6, LAMTOR2, OSR1, PLXNB2

Column: 41467_2024_45902_MOESM10_ESM.xlsx-Tab3_GSEA_GMT_Gene_Set-Unnamed_825
Genes (12): HOXB1, WEE1, SLC44A1, PI4K2B, LAMTOR3, NAA38, OSR2, TAS2R43, SRSF5, IGSF10, OAS3, MKRN1

Column: 41467_2024_45902_MOESM10_ESM.xlsx-Tab3_GSEA_GMT_Gene_Set-Unnamed_826
Genes (13): TAS2R46, P2RY1, CHCHD3, RNF183, NGFR, LAMTOR4, TSPAN8, TBCC, KCNA3, NAA50, LDLRAP1, CSE1L, PIAS2

Column: 41467_2024_45902_MOESM10_ESM.xlsx-Tab3_GSEA_GMT_Gene_Set-Unnamed_827
Genes (13): RAD51C, GPM6B, FUCA2, TAS2R50, LAMB2, MISO1, PIGX, AHDC1, UBE2I, LARS1, NACA, CCNYL1, CA5A

Column: 41467_2024_45902_MOESM10_ESM.xlsx-Tab3_GSEA_GMT_Gene_Set-Unnamed_828
Genes (13): HTR6, NR1D2, ATP5IF1, PINX1, THEMIS2, HOXD1, LARS2, FRZB, JPT1, G6PD, SSR3, NAE1, TAS2R60

Column: 41467_2024_45902_MOESM10_ESM.xlsx-Tab3_GSEA_GMT_Gene_Set-Unnamed_829
Genes (13): NAF1, NDRG1, ERG, TAS2R7, LCE1C, TIMM9, NMD3, PKMYT1, ARHGEF16, MCOLN3, HOXC13, CTSF, RBM4B

Column: 41467_2024_45902_MOESM10_ESM.xlsx-Tab3_GSEA_GMT_Gene_Set-Unnamed_830
Genes (13): LNPK, PKP1, CSGALNACT1, TAS2R8, PLD6, SQOR, SLITRK3, CBR3, LHX5, SLC29A1, LCE1E, NAPA, NANS

Column: 41467_2024_45902_MOESM10_ESM.xlsx-Tab3_GSEA_GMT_Gene_Set-Unnamed_831
Genes (13): NAPG, ASAH1, POMGNT2, BCAT1, HIC1, TAS2R9, PKP2, SEC62, SPNS1, TRIM14, LCN10, CENPM, AJUBA

Column: 41467_2024_45902_MOESM10_ESM.xlsx-Tab3_GSEA_GMT_Gene_Set-Unnamed_832
Genes (13): TBC1D21, BARX1, PHC3, CIAO3, AFAP1, PRKCE, ZWINT, ZNFX1, LENG8, RABGEF1, PLA2G4B, IFITM1, PKP4

Column: 41467_2024_45902_MOESM10_ESM.xlsx-Tab3_GSEA_GMT_Gene_Set-Unnamed_833
Genes (12): JAZF1, LETM1, FIGLA, ACOX3, PLCB3, POLR2J, MICALL1, NARS1, EIF5A2, TMEM106C, PLAA, EVPL

Column: 41467_2024_45902_MOESM10_ESM.xlsx-Tab3_GSEA_GMT_Gene_Set-Unnamed_834
Genes (12): KSR1, MAGED2, TBL1Y, BLVRA, LIMS1, INTS6, DSE, HAUS6, NARS2, PLAUR, ECT2, PNRC2

Column: 41467_2024_45902_MOESM10_ESM.xlsx-Tab3_GSEA_GMT_Gene_Set-Unnamed_835
Genes (12): LIN52, SLC25A11, MYH14, TBL1XR1, CACNA1B, TBPL2, HMG20B, PLEKHF2, S100A4, THBD, TRIM60, NAT10

Column: 41467_2024_45902_MOESM10_ESM.xlsx-Tab3_GSEA_GMT_Gene_Set-Unnamed_836
Genes (13): PLEKHM3, ZMAT3, NBAS, FAM131B, SMAD1, ADARB2, LIN54, PLK1, IDH3A, SLC25A39, ZNF598, TBR1, ACSS1

Column: 41467_2024_45902_MOESM10_ESM.xlsx-Tab3_GSEA_GMT_Gene_Set-Unnamed_837
Genes (13): UBE2T, PGP, RHOU, TBX10, USP13, PLK4, ZMAT1, CABLES2, BORCS5, NCAPD2, TAB2, CMTM2, CD38

Column: 41467_2024_45902_MOESM10_ESM.xlsx-Tab3_GSEA_GMT_Gene_Set-Unnamed_838
Genes (13): CXCL16, ELOA2, IL1B, FGF18, LONP1, ENPP2, NCAPG, DUS1L, NID2, ACOT13, PLP2, IER5, SOX2

Column: 41467_2024_45902_MOESM10_ESM.xlsx-Tab3_GSEA_GMT_Gene_Set-Unnamed_839
Genes (12): HHIP, PLEK2, GEMIN4, NCAPH, ALOXE3, LARP1B, S100A9, LPA, RCE1, HILPDA, PLRG1, ATP11B

Column: 41467_2024_45902_MOESM10_ESM.xlsx-Tab3_GSEA_GMT_Gene_Set-Unnamed_840
Genes (13): LRPPRC, SLC16A9, ROR1, POU4F2, TCHHL1, NCBP1, PLS1, POLR2H, LPP, ATP9B, RPS21, GRIA2, IRF5

Column: 41467_2024_45902_MOESM10_ESM.xlsx-Tab3_GSEA_GMT_Gene_Set-Unnamed_841
Genes (12): ETV5, PLSCR1, HOXB8, ADAMTS18, ZNF587, PAXBP1, DIS3, TXNDC15, U2AF2, NCBP2, MC1R, LRR1

Column: 41467_2024_45902_MOESM10_ESM.xlsx-Tab3_GSEA_GMT_Gene_Set-Unnamed_842
Genes (13): RFC4, NUCLEOLIN, PMAIP1, ERCC6L, RBP7, RBM11, TEDDM1, GAD1, LRRC37A3, SETMAR, GGT6, AK1, AKAP8

Column: 41467_2024_45902_MOESM10_ESM.xlsx-Tab3_GSEA_GMT_Gene_Set-Unnamed_843
Genes (13): PNMA2, HLA-G, TEX101, ARL8A, RETSAT, NCOA1, TMSB10, LPP, PDGFRA, ATP6V1E1, CPO, RMI2, LRRC37B

Column: 41467_2024_45902_MOESM10_ESM.xlsx-Tab3_GSEA_GMT_Gene_Set-Unnamed_844
Genes (13): NUDT22, LSG1, SLIT2, TEX13A, UNKL, LRCH2, NCOA2, PNO1, TP63, PFDN2, CCN2, ADSS1, PDZD11
